Paper: PMC11891316
Source: Rummagene, which extracts columns of genes from supplementary tables. Genes are given as human symbols even where the study used another organism, and not in the table's order.

Column: 41598_2025_90122_MOESM2_ESM.xlsx-Supplementary_Table_1-ENSG; 41598_2025_90122_MOESM2_ESM.xlsx-Supplementary_Table_1-hgnc_symbol
Genes (159): ACKR2 ACSF2 AHCYL2 ALG1L2 ALG5 ANG ANO10 ARMC9 ARSH ATP2C1 ATPSCKMT AZGP1 BAMBI BAP1 BRK1 BRPF1 C16orf86 C17orf100 CADM1 CALHM2 CAMSAP3 CARD11 CDH24 CDV3 CELF2 CHAC1 CLEC11A CMSS1 COL9A3 COQ6 CTF1 DCAF1 DHRS7B DLL4 DTWD1 DUSP22 EFS EIF1B EIF2B5 EIF4A2 ENPP2 ENTPD5 FABP3 FAM120C FBXO17 FMO4 GORASP1 GPC4 GPR156 GPR27 GREB1L HCN3 HDAC11 HEMK1 HEXB HFE HNMT HPGD HTR2B HTRA1 HTRA3 HYKK IFT122 IL12RB2 IP6K2 KIF9 KIRREL1 KLF15 KLK13 LEKR1 LIMS2 LMCD1 LNP1 LPIN1 LSG1 LSM3 LTA4H LYRM4 LZTFL1 MANEAL MANSC1 MAP3K13 MAPK12 MEGF10 MKRN2 MTMR14 MTUS1 NDUFAF1 NEK11 NFIA NIPSNAP3B NMNAT3 NQO1 NR6A1 NRROS NUDT16 PDGFRL PIGZ PIK3R4 PLCD1 PLEKHG4 PLIN2 PLXNB1 POMGNT2 PPM1K PPP1R3B PPP1R3C PRKCD PXDC1 RAB31 RAB7A RAD54L2 RAF1 RAPGEF3 RNF43 ROBO1 ROPN1B RPL15 RPL24 RPL32 RPL35A SAP30 SATB1 SDC2 SEC22C SENP2 SERP1 SETD5 SLC25A21 SLC25A26 SLC25A38 SLC41A3 SMIM10L2A SMIM10L2B SPAG16 SSUH2 SUGCT TAMM41 TFAP2A TFDP2 TFG TLR1 TMEM41A TMEM42 TMEM43 TSEN2 TSPAN6 TTC21A UBE2E1 ULBP1 VMA22 WDR82 ZNF391 ZNF415 ZNF619 ZNF667 ZNF717 ZNF835 ZSCAN1
